Paper: PMC9794904
Gene lists read by software from the paper's tables and supplementary files (Rummagene). Names were converted to human gene symbols, whatever the organism studied; row order is not kept.

Column: main.nxml--Specific_genetic_loci
Genes (7): DNMT1, RELN, SNCA, PADI2, FMR1, DNMT3B, ZBTB24
